Paper: PMC5951118
Gene lists read by software from the paper's tables and supplementary files (Rummagene). Names were converted to human gene symbols, whatever the organism studied; row order is not kept.

Column: pey073.nxml--Unnamed_0
Caption: methods were employed toward our long-term aim of identifying the causative element of the wg-**2**  Comparative genomic attributes of genes in the 227 kb chicken causative region of wingless-2Validated genesRAF1CNBPRAB43Predicted GenesISY1CECR5EFCC1/CCDC48
Genes (5): CNBP HDHD5 ISY1 RAB43 RAF1
